Paper: PMC6101135
Gene lists read by software from the paper's tables and supplementary files (Rummagene). Names were converted to human gene symbols, whatever the organism studied; row order is not kept.

Column: oncotarget-09-31459-s002.xlsx-Gen_Mutations_associated_with_p-Unnamed_12
Caption: or knockdown of many drivers of endometrial carcinogenesis, such as PTEN, KRAS and TP53, (**Supplementary Table 2**)
Genes (668): ABCB1, ABL1, ACLY, ACSL4, AGO1, AGO2, AGR2, AHCY, AIRE, AKT1, ALDH1A1, ALDH1B1, ALDH3A1, ALK, ALOX5, ANG, ANKRD2, APC, APOE, AR, ARF1, ARID1A, ASF1B, ASH2L, ASIP, ASXL1, ATAD3A, ATF3, ATM, ATOH1, ATP2B2, ATP7B, ATR, ATXN1, ATXN2, ATXN7, B3GALT5, BAG1, BAP1, BASP1, BATF3, BAZ1B, BCAR1, BCKDK, BCL10, BCL9, BCL9L, BCR, BDNF, BHLHE41, BIRC6, BLNK, BMI1, BMP2, BNC2, BRAF, BRCA1, BRCA2, BRD4, BRMS1, BTK, CALCOCO1, CARM1, CASP8AP2, CBFB, CBX4, CCAR1, CCAR2, CCDC170, CCDC6, CCL19, CCL2, CCND1, CCR6, CD14, CD19, CD22, CD24, CD28, CD34, CD38, CD3D, CD3E, CD3G, CD4, CD40, CD40LG, CD44, CD47, CD48, CD5, CD80, CD8A, CD8B, CDH1, CDHR2, CDK12, CDK4, CDKN2A, CDX1, CDX2, CEBPA, CFAP45, CFTR, CHD1, CHEK2, CHKA, CHRNA9, CHRNB2, CISD2, CKM, CLDN3, CNBP, CNGB3, CNTF, COPA, CPT1A, CRX, CSF2, CSF3, CSTF2, CTBP1, CTNNB1, CXCL12, CYP19A1, CYP51A1, DDX39B, DDX3X, DDX6, DGCR8, DICER1, DLL1, DLX3, DMD, DMRT1, DNMT1, DNMT3A, DNMT3B, DRD4, DROSHA, DUOX1, DUSP3, E2F1, E2F2, E2F3, E2F7, ECD, ECI2, EED, EGF, EGFR, EGLN2, EGR1, EGR3, EHF, EI24, EIF3A, EIF4A1, EIF4G1, ELF5, ELK1, EML1, ENG, ENPEP, EOMES, EP300, EPAS1, EPCAM, EPO, ERBB2, ERCC6, ERG, ESCO2, ESR1, ESR2, ESRRG, ETV1, EWSR1, EXOSC10, EXOSC9, EZH2, F11R, F3, FBXO11, FGF10, FGF21, FGF4, FGFR2, FGFR3, FGFR4, FIGLA, FLCN, FLI1, FLT3, FOLH1, FOS, FOSL1, FOXA1, FOXA2, FOXA3, FOXC2, FOXD4L6, FOXE1, FOXL1, FOXP3, FOXQ1, FRY, FUT4, FXR1, G6PC2, GAST, GATA1, GATA2, GATA3, GATA4, GATA6, GBA1, GDNF, GKN1, GNPNAT1, GPAM, GPR143, GPX1, GREB1, GRHL2, GRHL3, GRN, GSC, GSK3B, H1-2, H1-4, H2AB2, H2AC1, HDAC4, HECTD1, HES6, HGF, HIF1A, HLA-DQB1, HMGA1, HMGA2, HNF1A, HNF1B, HNF4A, HNF4G, HNRNPA1, HNRNPA2B1, HNRNPM, HOPX, HOXA11, HOXA9, HOXB13, HR, HRAS, HS3ST2, HSF1, HSPA1B, HTT, HUWE1, IDH1, IFNA1, IFNA2, IFNAR1, IFNB1, IFNG, IFNL2, IFNL3, IFNLR1, IGF1R, IGK, IKBKE, IL10, IL13, IL1A, IL1B, IL22, IL27, IL2RA, IL33, IL4, IL6, ING2, INHBA, INS, INSR, INTS11, INTS12, IPO8, IRX6, ITGA2B, ITGA6, ITGAE, ITGAM, ITGAX, ITGB6, JMJD6, JUN, KDM1A, KDM3A, KDM4A, KDM4C, KDM5A, KDM6B, KDM7A, KEAP1, KIT, KITLG, KLF1, KLF10, KLF11, KLF15, KLF4, KLF5, KLRK1, KMT2A, KRAS, KRT17, KRT5, KRT6A, KRT6B, LAPTM4B, LAT, LATS1, LATS2, LCK, LCP2, LEF1, LEP, LEPR, LHB, LHX8, LIF, LMNA, LRRK2, LTA, MALT1, MAML1, MAP2K3, MAP3K7, MAPK1, MAPK3, MAPK8, MBD4, MBNL1, MC1R, MCM4, MDM2, MECP2, MED1, MED12, MEN1, MET, METTL14, MFAP5, MFRP, MLLT1, MLLT3, MMP10, MMP14, MMP7, MST1, MST1R, MSX1, MT-CO1, MT-CO2, MTDH, MUC2, MX1, MYB, MYBL1, MYC, MYCN, MYD88, MYH11, NAMPT, NANOG, NCF1, NCOA1, NCOA2, NCOR2, NCR1, NDRG1, NES, NEUROD1, NEUROG1, NEUROG2, NEUROG3, NF1, NF2, NFE2, NFE2L2, NFIB, NFKBIA, NGFR, NHERF1, NKX2-5, NKX3-1, NLRP3, NOG, NOP2, NOS3, NOTCH1, NOTCH2, NOTCH3, NOTCH4, NOX1, NPM1, NPY, NR0B1, NR2E3, NR2F2, NR3C1, NR5A1, NR5A2, NRAS, NRG1, NRL, NSD2, NUCLEOLIN, NUMB, NUSAP1, NUTM1, ONECUT1, OSM, OTX2, OVOL1, OVOL2, PAFAH1B1, PAX2, PAX8, PAX9, PBK, PBRM1, PCDH11X, PCDH7, PCSK7, PDE6B, PDGFRA, PDLIM7, PDSS2, PDX1, PECAM1, PGR, PHF20, PHGR1, PIAS1, PIAS2, PIGR, PIK3CA, PIK3CB, PIN1, PIP, PKD2, PKN1, PLAGL2, PML, PNN, PNPLA2, POLG, POLH, POU2AF1, POU5F1, PPARA, PPARG, PPARGC1A, PPARGC1B, PPIB, PPP1R8, PRDM1, PREX1, PRKAB1, PRKAR1A, PRKAR2B, PRKCD, PRKN, PRMT5, PROM1, PROP1, PRPF8, PRRX1, PSEN1, PSMD10, PTEN, PTF1A, PTGES, PTGS2, PTPRC, PWWP2A, RAB25, RAD21, RAF1, RAG1, RAG2, RAP1A, RARA, RB1, REG3A, RELA, RET, RNF20, ROR2, RORA, RORB, RORC, RPL7, RRP1B, RSPO1, RUNX1, RUNX1T1, RUNX2, S100A6, S100PBP, SART1, SART3, SATB1, SBDS, SCGB3A2, SCNN1B, SDC1, SDC4, SDHB, SDHD, SEL1L, SEMA3A, SEMA3F, SETD2, SFRP1, SFTPC, SGCB, SHH, SIM2, SIN3A, SIN3B, SINHCAF, SIRT1, SIX1, SIX4, SKAP1, SKAP2, SLAMF1, SLC13A1, SLC9A3, SMAD3, SMAD4, SMAD7, SMARCA2, SMARCA4, SMG7, SMO, SNAI1, SNAI2, SNCA, SNW1, SOCS1, SOD1, SOHLH1, SOHLH2, SOST, SOX2, SOX9, SP1, SPDEF, SPINK1, SPO11, SPOP, SPP1, SPTLC1, SPTLC2, SPTLC3, SRA1, SRF, SRRT, STAT1, STAT3, STAT5A, STAT5B, STK11, STK3, STK4, STUB1, SUDS3, SUPT5H, SUZ12, SYK, TAC3, TAF1, TAL1, TARBP2, TBL1X, TCF3, TCF4, TCF7, TCF7L2, TCL1A, TDG, TERT, TES, TET1, TET2, TFAP2C, TFCP2, TGFA, TGFB1, TGFB3, TGFBR1, THRB, THY1, TIAM1, TIMP2, TK1, TLE1, TLX1, TMPRSS2, TMPRSS6, TNF, TNFRSF19, TNFSF10, TNFSF11, TNFSF12, TNNT2, TOP1, TP53, TP53BP1, TP63, TRA2A, TRA2B, TRIM24, TRIM25, TRIM28, TRPM7, TSHZ3, TSLP, TWIST1, U2AF1, UBL5, UGT1A6, USP51, USPL1, UTRN, UXT, VCAN, VEGFA, VHL, VLDLR, WASF3, WNT1, WNT3A, WNT5A, WRAP53, WT1, WWTR1, XBP1, YAP1, YBX1, YWHAZ, ZAP70, ZBTB33, ZBTB7A, ZC3H18, ZEB1, ZEB2, ZFP36, ZMYND11, ZNF217, ZNF395, ZNF581, ZNF589, ZYX

Column: oncotarget-09-31459-s002.xlsx-Gen_Knockouts_associated_with_p-Unnamed_12
Caption: or knockdown of many drivers of endometrial carcinogenesis, such as PTEN, KRAS and TP53, (**Supplementary Table 2**)
Genes (666): ABCB1, ABL1, ACLY, ACSL4, AGO1, AGO2, AGR2, AHCY, AIRE, AKT1, ALDH1A1, ALDH1B1, ALDH3A1, ALK, ALOX5, ANG, ANKRD2, APC, APOE, AR, ARF1, ARID1A, ASF1B, ASH2L, ASIP, ASXL1, ATAD3A, ATF3, ATM, ATOH1, ATP2B2, ATP7B, ATR, ATXN1, ATXN2, ATXN7, B3GALT5, BAG1, BAP1, BASP1, BATF3, BAZ1B, BCAR1, BCKDK, BCL10, BCL9, BCL9L, BCR, BDNF, BHLHE41, BIRC6, BLNK, BMI1, BMP2, BNC2, BRAF, BRCA1, BRCA2, BRD4, BRMS1, BTK, CALCOCO1, CARM1, CASP8AP2, CBFB, CBX4, CCAR1, CCAR2, CCDC170, CCDC6, CCL19, CCL2, CCND1, CCR6, CD14, CD19, CD22, CD24, CD28, CD34, CD38, CD3D, CD3E, CD3G, CD4, CD40, CD40LG, CD44, CD47, CD48, CD5, CD80, CD8A, CD8B, CDH1, CDHR2, CDK12, CDK4, CDKN2A, CDX1, CDX2, CEBPA, CFAP45, CFTR, CHD1, CHEK2, CHKA, CHRNA9, CHRNB2, CISD2, CKM, CLDN3, CNBP, CNGB3, CNTF, COPA, CPT1A, CRX, CSF2, CSF3, CSTF2, CTBP1, CTNNB1, CXCL12, CYP19A1, CYP51A1, DDX39B, DDX3X, DDX6, DGCR8, DICER1, DLL1, DLX3, DMD, DMRT1, DNMT1, DNMT3A, DNMT3B, DRD4, DROSHA, DUOX1, DUSP3, E2F1, E2F2, E2F3, E2F7, ECD, ECI2, EED, EGF, EGFR, EGLN2, EGR1, EGR3, EHF, EI24, EIF3A, EIF4A1, ELF5, ELK1, EML1, ENG, ENPEP, EOMES, EP300, EPAS1, EPCAM, EPO, ERBB2, ERCC6, ERG, ESCO2, ESR1, ESR2, ESRRG, ETV1, EWSR1, EXOSC10, EXOSC9, EZH2, F11R, F3, FBXO11, FGF10, FGF21, FGF4, FGFR2, FGFR3, FGFR4, FIGLA, FLCN, FLI1, FLT3, FOLH1, FOS, FOSL1, FOXA1, FOXA2, FOXA3, FOXC2, FOXD4L6, FOXE1, FOXL1, FOXP3, FOXQ1, FRY, FUT4, FXR1, G6PC2, GAST, GATA1, GATA2, GATA3, GATA4, GATA6, GBA1, GDNF, GKN1, GNPNAT1, GPAM, GPR143, GPX1, GREB1, GRHL2, GRHL3, GRN, GSC, GSK3B, H1-2, H1-4, H2AB2, H2AC1, HDAC4, HECTD1, HES6, HGF, HIF1A, HLA-DQB1, HMGA1, HMGA2, HNF1A, HNF1B, HNF4A, HNF4G, HNRNPA1, HNRNPA2B1, HNRNPM, HOPX, HOXA11, HOXA9, HOXB13, HR, HRAS, HS3ST2, HSF1, HSPA1B, HTT, HUWE1, IDH1, IFNA1, IFNA2, IFNAR1, IFNB1, IFNG, IFNL2, IFNL3, IFNLR1, IGF1R, IGK, IKBKE, IL10, IL13, IL1A, IL1B, IL22, IL27, IL2RA, IL33, IL4, IL6, ING2, INHBA, INS, INSR, INTS11, INTS12, IPO8, IRX6, ITGA2B, ITGA6, ITGAE, ITGAM, ITGAX, ITGB6, JMJD6, JUN, KDM1A, KDM3A, KDM4A, KDM4C, KDM5A, KDM6B, KDM7A, KEAP1, KIT, KITLG, KLF1, KLF10, KLF11, KLF15, KLF4, KLF5, KLRK1, KMT2A, KRAS, KRT17, KRT5, KRT6A, KRT6B, LAPTM4B, LAT, LATS1, LATS2, LCK, LCP2, LEF1, LEP, LEPR, LHB, LHX8, LIF, LMNA, LRRK2, LTA, MALT1, MAML1, MAP2K3, MAP3K7, MAPK1, MAPK3, MAPK8, MBD4, MBNL1, MC1R, MCM4, MDM2, MECP2, MED1, MED12, MEN1, MET, METTL14, MFAP5, MFRP, MLLT1, MLLT3, MMP10, MMP14, MMP7, MST1, MST1R, MSX1, MT-CO1, MT-CO2, MTDH, MUC2, MX1, MYB, MYBL1, MYC, MYCN, MYD88, MYH11, NAMPT, NANOG, NCF1, NCOA1, NCOA2, NCOR2, NCR1, NDRG1, NES, NEUROD1, NEUROG1, NEUROG2, NEUROG3, NF1, NF2, NFE2, NFE2L2, NFIB, NFKBIA, NGFR, NHERF1, NKX2-5, NKX3-1, NLRP3, NOG, NOP2, NOS3, NOTCH1, NOTCH2, NOTCH3, NOTCH4, NOX1, NPM1, NPY, NR0B1, NR2E3, NR2F2, NR3C1, NR5A1, NR5A2, NRAS, NRG1, NRL, NSD2, NUCLEOLIN, NUMB, NUSAP1, NUTM1, ONECUT1, OSM, OTX2, OVOL1, OVOL2, PAFAH1B1, PAX2, PAX8, PAX9, PBK, PBRM1, PCDH11X, PCDH7, PCSK7, PDE6B, PDGFRA, PDLIM7, PDSS2, PDX1, PECAM1, PGR, PHF20, PHGR1, PIAS1, PIAS2, PIGR, PIK3CA, PIK3CB, PIN1, PIP, PKD2, PKN1, PLAGL2, PML, PNN, PNPLA2, POLG, POLH, POU2AF1, POU5F1, PPARA, PPARG, PPARGC1A, PPARGC1B, PPIB, PPP1R8, PRDM1, PREX1, PRKAB1, PRKAR1A, PRKAR2B, PRKCD, PRKN, PRMT5, PROM1, PROP1, PRPF8, PRRX1, PSEN1, PSMD10, PTEN, PTF1A, PTGES, PTGS2, PTPRC, PWWP2A, RAB25, RAD21, RAF1, RAG1, RAG2, RAP1A, RARA, RB1, REG3A, RELA, RET, RNF20, ROR2, RORA, RORB, RORC, RPL7, RRP1B, RSPO1, RUNX1, RUNX1T1, RUNX2, S100A6, S100PBP, SART1, SART3, SATB1, SBDS, SCGB3A2, SCNN1B, SDC1, SDC4, SDHB, SDHD, SEL1L, SEMA3A, SEMA3F, SETD2, SFRP1, SFTPC, SGCB, SHH, SIM2, SIN3A, SIN3B, SINHCAF, SIRT1, SIX1, SIX4, SKAP1, SKAP2, SLAMF1, SLC13A1, SLC9A3, SMAD3, SMAD4, SMAD7, SMARCA2, SMARCA4, SMG7, SMO, SNAI1, SNAI2, SNCA, SNW1, SOCS1, SOD1, SOHLH1, SOHLH2, SOST, SOX2, SOX9, SP1, SPDEF, SPINK1, SPO11, SPOP, SPP1, SPTLC1, SPTLC2, SPTLC3, SRA1, SRF, SRRT, STAT1, STAT3, STAT5A, STAT5B, STK11, STK3, STK4, STUB1, SUDS3, SUPT5H, SUZ12, SYK, TAC3, TAF1, TAL1, TARBP2, TCF3, TCF4, TCF7, TCF7L2, TCL1A, TDG, TERT, TES, TET1, TET2, TFAP2C, TFCP2, TGFA, TGFB1, TGFB3, TGFBR1, THRB, THY1, TIAM1, TIMP2, TK1, TLE1, TLX1, TMPRSS2, TMPRSS6, TNF, TNFRSF19, TNFSF10, TNFSF11, TNFSF12, TNNT2, TOP1, TP53, TP53BP1, TP63, TRA2A, TRA2B, TRIM24, TRIM25, TRIM28, TRPM7, TSHZ3, TSLP, TWIST1, U2AF1, UBL5, UGT1A6, USP51, USPL1, UTRN, UXT, VCAN, VEGFA, VHL, VLDLR, WASF3, WNT1, WNT3A, WNT5A, WRAP53, WT1, WWTR1, XBP1, YAP1, YBX1, YWHAZ, ZAP70, ZBTB33, ZBTB7A, ZC3H18, ZEB1, ZEB2, ZFP36, ZMYND11, ZNF217, ZNF395, ZNF581, ZNF589, ZYX
